Paper: PMC13254719
Source: Rummagene, which extracts columns of genes from supplementary tables. Genes are given as human symbols even where the study used another organism, and not in the table's order.

Column: mmc1.xlsx-GSE43502-Gene_Symbol
Genes (2133): A1CF, A2M, AAK1, ABAT, ABCA9, ABCB6, ABCC8, ABCC9, ABCD2, ABCF2, ABHD16A, ABHD17B, ABR, ABTB3, ACAA2, ACACB, ACADSB, ACER3, ACOT6, ACOT7, ACP1, ACP5, ACSL5, ACSM3, ACSM5, ACTB, ACTL9, ACTN1, ACTN2, ACTR3B, ADAM18, ADAM28, ADAM32, ADAM9, ADAMDEC1, ADAMTS1, ADAMTS10, ADAMTS15, ADAMTS18, ADAMTS19, ADAMTS5, ADAP2, ADAT2, ADCY1, ADCY9, ADCYAP1, ADD3, ADGRA3, ADGRD1, ADGRG6, ADH1C, ADI1, ADNP2, ADORA3, ADRB2, AFDN, AFF3, AGA, AGAP3, AGBL3, AGBL5, AGO3, AGO4, AGRP, AGT, AGTPBP1, AGTR2, AHNAK, AHR, AHRR, AK1, AK2, AK5, AKAP17A, AKAP9, AKT2, ALB, ALDH1A3, ALDH8A1, ALG13, ALG5, ALK, ALKBH5, ALOX5, ALPG, ALPK2, ALPL, AMBRA1, AMER3, AMN, AMN1, AMT, ANGEL1, ANGPTL1, ANK3, ANKFY1, ANKRD11, ANKRD13A, ANKRD35, ANKRD44, ANKRD55, ANKS1A, ANKS1B, ANKUB1, ANO1, ANTKMT, ANTXR1, ANXA2, AP1S1, AP1S2, AP2A2, AP5M1, APAF1, APCDD1, APIP, APOC1, APOD, APOE, APOL1, APOL4, APOL6, APPBP2, AQP5, ARFGEF3, ARFIP1, ARGLU1, ARHGAP19, ARHGAP25, ARHGAP26, ARHGAP32, ARHGAP9, ARHGEF10, ARHGEF11, ARHGEF12, ARHGEF16, ARHGEF4, ARHGEF5, ARID5B, ARL3, ARL4C, ARL5B, ARMC10, ARMC3, ARMC8, ARMCX1, ARMCX2, ARMCX4, ARNT, ARNT2, ARPC5, ARPIN, ARSF, ARVCF, AS3MT, ASAH1, ASAH2B, ASAP2, ASB6, ASCC1, ASCC3, ASIC1, ASNS, ASPG, ASPHD2, ASPNAT, ASXL1, ATAD2B, ATG4B, ATL2, ATL3, ATMIN, ATOH7, ATOX1, ATP11A, ATP1A2, ATP2A1, ATP5F1A, ATP5F1C, ATP6V0A4, ATP6V1C2, ATP9A, ATXN1, ATXN1L, AUTS2, AVL9, AXIN1, B2M, B3GALT5, B3GAT3, BACH2, BAG5, BAGE, BAIAP2L1, BATF, BATF3, BAZ1B, BAZ2B, BCAN, BCDIN3D, BCL11A, BCL11B, BCL2, BCL2A1, BCL2L11, BCL2L14, BCL7A, BCL9L, BCLAF1, BCORL1, BCR, BDH2, BDKRB1, BEND7, BEX2, BEX4, BICD1, BICD2, BICRAL, BIN1, BIN2, BMP6, BNC2, BNIP1, BNIPL, BOD1L1, BPIFB1, BPNT1, BRAF, BRAP, BRD3, BRD4, BRF2, BRMS1L, BRPF1, BRWD1, BSDC1, BSND, BST1, BST2, BTAF1, BTBD8, BTBD9, BTK, BTN3A1, BUB3, C11orf68, C14orf132, C14orf39, C14orf93, C17orf100, C17orf58, C19orf25, C19orf47, C19orf81, C1GALT1, C1QB, C1QC, C1S, C1orf226, C22orf31, C2CD4C, C3orf62, C5orf46, C6orf141, C6orf89, CA10, CAAP1, CAB39L, CABP2, CACHD1, CACNA1D, CACNB2, CACNB3, CADM2, CADM3, CALCRL, CALD1, CALHM6, CALML5, CALN1, CALR, CALU, CAMK2N1, CAMK4, CAMKK2, CAPRIN2, CAPS, CARD14, CARD19, CARD6, CARS1, CASP1, CASP10, CATSPERE, CATSPERT, CBR3, CC2D2A, CCDC138, CCDC146, CCDC15, CCDC169, CCDC170, CCDC182, CCDC24, CCDC3, CCDC66, CCDC71L, CCDC80, CCDC91, CCL28, CCL5, CCNC, CCNY, CCP110, CCR1, CCSER1, CD14, CD180, CD2, CD300LF, CD40, CD48, CD52, CD53, CD74, CD79A, CD99L2, CDC42EP3, CDC42EP4, CDCA8, CDH1, CDHR1, CDK19, CDK2AP2, CDK6, CDK8, CDKN2B, CDKN3, CDON, CDS1, CDYL2, CEBPG, CECR2, CELF2, CELF5, CENPO, CEP128, CEP83, CERS4, CES5A, CFAP276, CFAP43, CFAP44, CFAP58, CFAP68, CFAP69, CFAP70, CFAP91, CFDP1, CFL2, CFLAR, CGN, CHD2, CHD6, CHDH, CHFR, CHLSN, CHMP4C, CHPT1, CHRM3, CHRNA4, CIITA, CKAP5, CLASP2, CLCN7, CLDN10, CLDN19, CLDN4, CLEC11A, CLEC2B, CLECL1, CLGN, CLN8, CLP1, CLPTM1, CLTB, CLVS2, CLYBL, CMKLR1, CMTM8, CMTR2, CMYA5, CNGA1, CNKSR3, CNOT3, CNOT4, CNPPD1, CNTNAP2, COA3, COL11A2, COL12A1, COL14A1, COL16A1, COL1A1, COL1A2, COL22A1, COL28A1, COL3A1, COL4A2, COL4A5, COL6A1, COL6A3, COL6A5, COL8A1, COL9A2, COLGALT1, COPG2, COPS8, COQ6, CORO7, COX4I1, COX7A1, CPAP, CPEB3, CPVL, CRACD, CRACDL, CRAT, CREB3L2, CREBZF, CRHBP, CRHR2, CRIPT, CRISPLD2, CRTC1, CRYBB2, CS, CSAD, CSF1, CSF1R, CSF2RB, CSMD2, CSPP1, CT83, CTLA4, CTNNA3, CTRL, CTSB, CTSC, CTSS, CTSZ, CUL4B, CUZD1, CXCL1, CXCL13, CXCL2, CXCL8, CXCL9, CXCR4, CXXC4, CXXC5, CXorf38, CYB5B, CYB5R1, CYBB, CYP17A1, CYP2A6, CYP39A1, CYP3A43, CYP46A1, CYTIP, DCAF16, DCAF17, DCAF4, DCAF7, DCAKD, DCHS2, DCN, DCUN1D3, DCUN1D4, DDA1, DDHD2, DDX11, DDX19A, DDX19B, DDX21, DECR2, DEF6, DEFB123, DENND10, DENND1A, DENND3, DEPDC4, DEPTOR, DERL3, DGAT1, DHCR7, DHRS9, DHX57, DIAPH1, DIP2B, DIS3, DIS3L2, DLL1, DNAH1, DNAH12, DNAH3, DNAH7, DNAH9, DNAI1, DNAJB9, DNAJC13, DNAJC2, DNAJC30, DNAL1, DNALI1, DNASE1, DNMT3A, DNMT3L, DNTT, DOCK1, DOCK10, DOCK5, DOCK8, DOK4, DONSON, DOP1A, DPF3, DPM3, DPY19L2, DTWD1, DTX3, DTYMK, DUS2, DUSP18, DUSP6, DYNC1I1, DYNC2LI1, DYRK1A, DZIP3, EBF1, EBI3, EBP, ECM1, EDDM3A, EDF1, EDNRA, EDNRB, EEF1AKMT2, EEFSEC, EFCAB14, EFHC1, EFHD2, EFR3B, EFS, EGF, EGFR, EHD2, EHF, EIF1AD, EIF4B, EIF4E2, EIF4E3, ELAC1, ELAVL1, ELL2, ELMOD2, ELP2, EMID1, ENAM, ENC1, ENO1, ENPP4, ENPP5, ENTPD1, EPAS1, EPG5, EPHA3, EPHA6, EPHA7, EPHB1, EPHB3, EPHX4, EPN3, EPS15L1, EPSTI1, ERAP1, ERAP2, ERBB3, ERF, ERICH1, ERN1, ERN2, ERO1A, ERRFI1, ESF1, ESM1, ESRP1, ESYT2, ETS1, ETS2, EVI2B, EXD3, EXOC3L4, EXPH5, EXTL1, F9, FAABTP, FAAP20, FAM107A, FAM110B, FAM110C, FAM135A, FAM168A, FAM171A1, FAM171B, FAM20A, FAM228B, FAM241A, FARP1, FASN, FASTKD4, FAT2, FAXC, FBLN1, FBRSL1, FBXL16, FBXL2, FBXL4, FBXO10, FBXO11, FBXO30, FCER1G, FCGR2C, FCHSD1, FCMR, FCRL1, FCRL3, FCRL5, FDFT1, FDPS, FEZ1, FGA, FGD2, FGD6, FGF13, FGF4, FGF5, FGFBP1, FGFBP2, FGFR2, FHAD1, FHDC1, FHIP2A, FHIP2B, FKBP11, FKBP15, FKBP5, FLAD1, FLCN, FLII, FMNL2, FMNL3, FMO1, FNDC5, FOLH1, FOSL2, FOXA2, FOXC2, FOXD2, FOXG1, FOXK1, FOXN2, FOXO3, FOXRED2, FRAS1, FRAT2, FRRS1L, FTCD, FUT9, FXYD3, FXYD5, FYB1, FYB2, FZD3, FZD7, FZR1, G3BP1, GABPA, GAD1, GADD45A, GALE, GALNT5, GAN, GAPDH, GAR1, GAREM2, GARIN1B, GARIN5A, GARNL3, GAS2L1, GATA3, GATA6, GATAD1, GBP1, GBP5, GCKR, GCLC, GCNT1, GDF11, GDF15, GDPD1, GDPD5, GET3, GFRA1, GFRA3, GIMAP1, GIMAP8, GINS3, GINS4, GIT2, GJC2, GK5, GLB1L2, GLG1, GLIPR2, GLRB, GLS, GMCL1, GMFG, GNB2, GNG12, GNG2, GNG4, GNG7, GNLY, GNRHR, GOLGA4, GP9, GPALPP1, GPANK1, GPAT4, GPC2, GPCPD1, GPD1, GPR155, GPR15LG, GPR171, GPR173, GPR174, GPR176, GPR180, GPR20, GPR39, GPR83, GPRASP3, GPRIN2, GPSM3, GPX5, GRAMD4, GRHL1, GRIA2, GRID2, GRIN2B, GRIN2D, GRK2, GRM2, GRM4, GRSF1, GRTP1, GSE1, GSN, GSTA4, GSTM4, GSX1, GTF3C6, GUCA1B, GUCY2C, GYPC, GYPE, GZMA, H2AC14, H2AC15, H2AC25, H2AC4, H2BC11, H4C13, HACD1, HACD4, HAPLN4, HAVCR2, HAX1, HBE1, HBS1L, HCK, HCN3, HDAC10, HDHD5, HDX, HEATR5B, HEBP2, HECA, HFE, HGSNAT, HHEX, HIC1, HIC2, HIF1AN, HIF3A, HINT3, HIPK1, HIPK2, HIVEP2, HJV, HKDC1, HLA-A, HLA-B, HLA-C, HLA-DMA, HLA-DMB, HLA-DOA, HLA-DOB, HLA-DPA1, HLA-DQB1, HLA-DRA, HLA-E, HLA-G, HMCN2, HMGA2, HMGCLL1, HMGCS1, HNF1B, HNRNPA1, HNRNPA2B1, HNRNPC, HNRNPD, HOMER2, HOXC11, HOXC13, HPCAL4, HPS6, HRC, HS3ST4, HSDL1, HSDL2, HSF2, HSPA14, HSPA4L, HSPA6, HSPB3, HSPH1, HTATIP2, HTRA3, HYKK, ICAM1, ID4, IDH1, IDO1, IDS, IDUA, IFI44, IFITM1, IFITM2, IFITM3, IFNAR1, IFNAR2, IFRD1, IFT140, IFT52, IFT56, IGFBP3, IGFLR1, IGHMBP2, IGK, IGLL5, IKBKE, IKZF1, IKZF5, IL10RA, IL12RB1, IL13, IL13RA1, IL17RD, IL17RE, IL18BP, IL1R2, IL20, IL20RA, IL2RB, IL2RG, IL32, IL4I1, IL6ST, IL7R, ILK, IMPACT, INF2, ING3, INHBB, INPP4A, INPP5B, INPP5D, INPP5F, INTS6, INTS6L, IQCF5, IQCK, IQGAP1, IRAK1, IRAK3, IRF1, IRF7, IRF8, IRX3, IRX4, ISG15, IST1, ISX, ITGA1, ITGA4, ITGAL, ITGAX, ITGB4, ITGB7, ITM2A, ITPR1, ITPR2, ITPRID2, ITPRIP, IZUMO2, IZUMO4, JADE2, JAG1, JAM3, JARID2, JCHAIN, JDP2, JMY, JSRP1, JUN, KALRN, KANK1, KAT6A, KAZALD1, KBTBD7, KCNA10, KCNA3, KCNAB3, KCNG2, KCNG4, KCNJ4, KCNK9, KCTD10, KCTD12, KDM5B, KDM7A, KHK, KIAA0040, KIAA1549, KIDINS220, KIF1B, KIF21A, KIF3C, KIF5A, KIR2DL3, KIZ, KLF11, KLF5, KLF6, KLHDC4, KLHL36, KLHL41, KLHL6, KLK12, KLK6, KLRG1, KMO, KMT2A, KMT2C, KMT5A, KRAS, KRT12, KRT32, KRT33B, KRT4, KRT5, KY, KYAT3, LAMA1, LAMP1, LAMTOR3, LANCL1, LAPTM4B, LAPTM5, LARGE1, LARP1B, LAT, LATS1, LAX1, LCA5, LCLAT1, LCP1, LCP2, LFNG, LGALS1, LGALS2, LGALS3, LGALS8, LGR6, LIFR, LILRB1, LILRB3, LIMD1, LIN37, LIN7C, LIPA, LITAF, LIX1L, LLPH, LMAN2, LMBR1, LMBRD1, LMCD1, LMF1, LMNA, LMNTD2, LMO3, LNPK, LONRF2, LOX, LOXL2, LPIN1, LPP, LRP6, LRPPRC, LRR1, LRRC10B, LRRC25, LRRC34, LRRC73, LRRC8E, LRRFIP1, LSM11, LSM8, LSMEM1, LSR, LST1, LTAP1, LTBP4, LTBR, LXN, LY6D, LY6H, LY6K, LY86, LY96, LYL1, LYN, LYPD8, LYRM9, LYVE1, LYZ, LZTS2, MACROD2, MAD2L1BP, MAF, MAFB, MAGEB4, MAGEF1, MAGI1, MAGI2, MALSU1, MAN2A1, MANBA, MANSC1, MAOA, MAP1LC3A, MAP2, MAP2K2, MAP3K7, MAP4K5, MAP7, MAPK11, MAPK8IP3, MARVELD3, MASP1, MAT2B, MATN1, MAU2, MBD1, MBD5, MBIP, MBNL2, MBTPS1, MCF2L, MCOLN3, MDM2, MEAK7, MED17, MED20, MED23, MED4, MEF2A, MEIOC, MERTK, METAP1D, METTL1, MFAP3, MFN2, MGAM, MGP, MICAL3, MICALL2, MICB, MINAR1, MKLN1, MKRN1, MLC1, MLF1, MLLT3, MMP12, MMP20, MMP24OS, MMP28, MMUT, MOB3C, MOK, MON1B, MOV10, MPEG1, MPP2, MPP7, MPPED1, MPRIP, MPZ, MPZL2, MPZL3, MRPL42, MRPS11, MRPS21, MRPS28, MS4A6A, MS4A7, MSI1, MSR1, MSRB2, MSRB3, MSX1, MT3, MTHFD2L, MTHFSD, MTMR12, MTMR3, MTMR6, MTMR7, MTR, MTRF1L, MTSS1, MUC1, MUC7, MVB12B, MVD, MYB, MYBPC2, MYBPC3, MYDGF, MYEF2, MYH11, MYH2, MYL3, MYL6B, MYO1H, MYO5B, MYO7A, MYOG, MYT1, MYT1L, MYZAP, MZF1, N4BP2L1, N4BP2L2, NAA15, NAA16, NAA38, NAAA, NAALADL2, NACA, NADK2, NADSYN1, NALCN, NALF1, NANOS3, NAPEPLD, NAT14, NAT9, NAV1, NCAN, NCBP2AS2, NCF4, NCKAP1L, NCOA2, NCOA6, NCR3, NDRG2, NDST1, NDUFA2, NDUFA5, NDUFS7, NEDD4L, NEK3, NEK5, NEURL4, NFASC, NFAT5, NFATC2, NFKBIA, NFRKB, NFYA, NGRN, NHLRC3, NHSL1, NHSL3, NIN, NINL, NKX3-1, NLN, NME5, NME8, NODAL, NOL4L, NONO, NOP14, NOS1, NOTCH1, NOVA2, NPFF, NPL, NPNT, NPR2, NPY, NPY2R, NPY5R, NR1D2, NR2F6, NR4A2, NRP1, NRP2, NRXN1, NSD3, NSFL1C, NSG1, NSMAF, NSMCE4A, NSUN6, NSUN7, NT5C2, NTN3, NUAK1, NUDT11, NUDT16L1, NUDT7, NUP160, NUP188, NUP58, NYAP2, OAS3, OAT, OAZ1, OCRL, OGA, OLFM1, OLFM2, OLFML2B, OLFML3, OMD, ONECUT3, OOEP, OR1E1, OR51B5, OR5J2, OR7A17, ORM1, OSBPL3, OTUD5, OXLD1, OXR1, P2RX2, PAIP2B, PALB2, PALM3, PAPOLG, PARD3B, PARP10, PARP14, PARVG, PATJ, PATL1, PAX6, PBX1, PBX2, PCBP4, PCDHB2, PCDHB3, PCDHB5, PCDHGA4, PCGF2, PCGF3, PCLO, PCNX2, PCNX4, PCSK9, PDCD4, PDCD5, PDE11A, PDE3B, PDE4DIP, PDE6B, PDE9A, PDGFC, PDK1, PDLIM5, PDLIM7, PDP1, PDPR, PDXDC1, PDXK, PDZK1IP1, PDZRN3, PDZRN4, PEBP1, PECAM1, PELI3, PERP, PEX5L, PEX7, PFKFB3, PFKM, PFKP, PGBD4, PGGT1B, PGK1, PGM2L1, PHACTR1, PHF14, PHF21A, PHF21B, PHF7, PHGDH, PHIP, PHKA1, PHLDA1, PI16, PI3, PI4K2A, PID1, PIGL, PIGS, PIK3CG, PIM2, PIP4K2B, PKD1L2, PKIA, PKM, PLA2G12A, PLA2G4A, PLAAT4, PLB1, PLCH1, PLEK, PLEKHG2, PLEKHG4B, PLEKHM3, PLEKHN1, PLIN4, PLK2, PLK3, PLK5, PLP2, PLPP3, PLXDC2, PLXNA1, PLXNA3, PNMA6A, PNPLA6, POLE4, POLR2F, POLR3H, POMGNT1, POP7, PORCN, POU2F2, POU3F3, POU4F1, POU6F2, PPA2, PPARGC1B, PPBP, PPEF1, PPFIA1, PPIC, PPM1L, PPP1CB, PPP1CC, PPP1R1A, PPP1R1B, PPP1R9A, PPP1R9B, PPP2R5B, PPP4R3B, PPTC7, PRDM1, PRDM11, PRELP, PREX1, PRKCB, PRKG1, PRLR, PROK2, PROSER1, PROSER2, PRPF4, PRPSAP1, PRR16, PRR7, PRRX1, PSMA5, PSMB2, PSMB4, PSMB9, PSME1, PTAFR, PTBP1, PTER, PTGDR, PTGS1, PTH2R, PTK7, PTPMT1, PTPN22, PTPRC, PTPRE, PTPRM, PTPRS, PURA, PWWP2A, PYGO2, PZP, QSOX1, RAB11FIP2, RAB11FIP4, RAB17, RAB18, RAB31, RAB38, RAB40B, RAB7B, RAB9B, RAC2, RAD51B, RALGAPB, RALGPS1, RALGPS2, RANBP17, RAP1A, RAP1GAP2, RAPGEF2, RAPGEF3, RAPGEF4, RARA, RARB, RASGEF1A, RASL10B, RASSF4, RAVER2, RBM26, RBM4, RBM48, RBMS3, RBP4, RCAN1, RCC1, RCC1L, RCOR1, RELN, RELT, REPS1, RETREG2, REV3L, REXO1, RFC3, RFFL, RFX3, RGN, RGS12, RGS14, RGS17, RGS20, RHBDD3, RHOBTB1, RHOBTB2, RHOH, RIN2, RIOX1, RIPK2, RIPOR2, RIPOR3, RNASE4, RNF112, RNF144A, RNF144B, RNF146, RNF152, RNF180, RNF185, RNF187, RNF19B, RNF207, RNF40, RNF43, RNFT2, ROBO2, ROCK1, ROCK2, RORA, RPL37A, RPRML, RPS24, RPS28, RPS6KA5, RRAGD, RRN3, RSF1, RTKN2, RTN4RL2, RUNDC1, RUNX1T1, RUNX3, S100A10, S100A13, S100A2, S100A3, S100A4, S100A8, SAMD13, SAMHD1, SAMSN1, SAP30, SAP30BP, SAP30L, SAR1B, SARDH, SART3, SASH1, SASH3, SAT1, SAYSD1, SBK1, SBNO1, SCAF11, SCAMP4, SCD, SCG5, SCML4, SCN1B, SCN2A, SCO2, SCYL2, SDK2, SDR42E1, SEC24D, SEC63, SECISBP2, SEL1L, SELENOI, SELENOM, SELPLG, SEMA3B, SEMA3D, SEMA4C, SEMA6A, SEMA6D, SERPINB1, SERPINB2, SERPINB8, SERPINB9, SERPINF1, SERTAD4, SETD4, SETD9, SF3B3, SFN, SFRP1, SFXN2, SGPL1, SH2B1, SH2D4B, SH3YL1, SHANK2, SHPRH, SHROOM2, SHROOM4, SIGIRR, SIK2, SIM1, SIN3B, SIPA1L1, SIPA1L3, SIRT1, SIX1, SIX3, SIX4, SKAP2, SLAMF7, SLAMF8, SLC12A2, SLC13A3, SLC16A10, SLC16A14, SLC18A3, SLC1A2, SLC1A4, SLC22A13, SLC22A17, SLC25A15, SLC25A26, SLC25A29, SLC25A30, SLC25A34, SLC25A37, SLC25A42, SLC25A45, SLC26A2, SLC26A4, SLC2A1, SLC2A3, SLC30A3, SLC30A6, SLC34A2, SLC35A4, SLC35F2, SLC37A3, SLC38A7, SLC39A13, SLC39A2, SLC39A9, SLC44A5, SLC45A3, SLC45A4, SLC4A10, SLC50A1, SLC5A1, SLC5A3, SLC5A9, SLC60A1, SLC6A11, SLC6A14, SLC6A16, SLC7A2, SLC7A5, SLC7A6OS, SLC8A1, SLC8A3, SLC9A7, SLCO2B1, SLCO5A1, SLFN11, SLFN13, SLIT1, SLIT3, SMAD6, SMAGP, SMAP1, SMAP2, SMARCA2, SMARCB1, SMC4, SMC5, SMC6, SMIM10L2A, SMIM17, SMYD2, SNCA, SND1, SNRNP200, SNRNP70, SNTA1, SNTB1, SNX10, SNX18, SNX19, SNX24, SNX30, SNX33, SOCS1, SORBS2, SORCS3, SOX10, SOX13, SOX2, SOX6, SP140L, SPAG16, SPAST, SPATA13, SPATA22, SPATA24, SPATA31C2, SPATS2, SPCS3, SPG11, SPIDR, SPRED2, SPTSSB, SRD5A2, SREBF2, SREK1, SRGN, SRPK2, SRSF1, SRSF4, SSBP1, SSBP3, SSNA1, SSPN, SSR1, SSR4, SSTR4, ST6GALNAC6, STAB1, STAMBPL1, STAT1, STAT2, STAT3, STAT5A, STK11, STK17B, STK24, STK38L, STK39, STK4, STMN1, STMP1, STOX2, STX2, STXBP3, STXBP4, STXBP5, STYX, SUCO, SULF2, SULT2B1, SUN2, SUSD3, SVIL, SVIP, SYCP2, SYCP2L, SYCP3, SYF2, SYK, SYN2, SYNCRIP, SYNE1, SYNE3, SYNPO2, SYT1, SYT13, SYT14, TAB2, TAC1, TACC2, TACSTD2, TAF10, TAF11, TAF1B, TAF4, TAF6, TAFA2, TAMALIN, TAP1, TAP2, TAS2R1, TAS2R41, TAS2R45, TBC1D12, TBC1D16, TBC1D17, TBC1D24, TBC1D28, TBC1D2B, TBC1D32, TBCD, TBCEL, TBCK, TBL1X, TBX1, TBX21, TBX3, TBXAS1, TCAIM, TCAP, TCEA1, TCEAL2, TCF24, TCF3, TCF4, TCIRG1, TCP10L, TCTN3, TDG, TDO2, TEK, TENM3, TENT5A, TENT5C, TEPSIN, TERF2, TERF2IP, TESMIN, TET1, TET3, TEX26, TEX29, TFDP2, TFEB, TGDS, TGIF2, TGM2, THAP11, THAP2, THAP6, THAP9, THBD, THEM6, THEMIS, THNSL1, THSD4, THUMPD2, TIGD1, TIGD4, TIMELESS, TIMP3, TIPARP, TJP2, TLE6, TLK1, TLN1, TLR10, TLR2, TLR3, TLR4, TLR8, TM2D2, TMC4, TMC7, TMC8, TMEM117, TMEM143, TMEM165, TMEM174, TMEM18, TMEM182, TMEM198, TMEM200C, TMEM209, TMEM216, TMEM218, TMEM221, TMEM259, TMEM260, TMEM37, TMEM50B, TMEM79, TMEM92, TMPRSS15, TMTC4, TMX4, TNFAIP6, TNFRSF12A, TNFRSF19, TNFRSF21, TNFRSF9, TNNI3K, TNNT2, TNRC6A, TNRC6B, TNS1, TOGARAM2, TOMM20, TOR1AIP1, TOR3A, TPCN2, TPD52L1, TPM1, TPM4, TPST2, TRAF3IP2, TRAIP, TRAK1, TRAM2, TRAPPC13, TRAPPC9, TREML1, TREML2, TRIM11, TRIM2, TRIM22, TRIM24, TRIM33, TRIM35, TRIM45, TRIM54, TRIO, TRPT1, TRRAP, TSLIG2, TSNARE1, TSPAN10, TSPAN12, TSPAN6, TSPYL1, TSPYL4, TSSK3, TTBK2, TTC28, TTC32, TTC38, TTLL9, TTN, TUBA1A, TUBE1, TULP3, TWIST2, TXNDC8, TXNL1, TXNL4B, TYR, TYROBP, UBE2D1, UBE2H, UBE2I, UBE2N, UBE2U, UBE3B, UBN1, UBR2, UBR4, UBXN2B, UCN, UCN2, UGGT2, UNC5CL, UNC80, UNG, UPF1, UQCC6, URI1, USF3, USHBP1, USP45, USP49, UTF1, UVSSA, VAMP5, VANGL2, VARS2, VASH1, VCAN, VCPIP1, VMO1, VNN1, VPS13A, VPS13C, VPS28, VPS35, VPS53, VSIR, VSTM1, VTCN1, VWF, WARS1, WARS2, WDFY3, WDR1, WDR11, WDR19, WDR27, WDR3, WDR35, WDR59, WDR77, WFDC8, WIPF1, WIPF2, WNK2, WNT2B, WNT7B, WSB1, WTAP, WWOX, WWP1, XAF1, XPNPEP2, XPO5, YIPF2, YIPF3, YIPF4, YIPF6, YPEL2, YRDC, YY1AP1, ZBED8L, ZBTB10, ZBTB17, ZBTB24, ZBTB34, ZBTB39, ZBTB44, ZBTB7B, ZC2HC1A, ZC3H8, ZC4H2, ZCCHC18, ZDHHC17, ZDHHC4, ZEB2, ZFP1, ZFP2, ZFP28, ZFP36L1, ZFP36L2, ZFP69B, ZFP90, ZFYVE16, ZHX2, ZMAT1, ZMAT3, ZMAT5, ZMYM2, ZMYM4, ZMYM6, ZNF10, ZNF100, ZNF106, ZNF117, ZNF121, ZNF124, ZNF140, ZNF185, ZNF202, ZNF212, ZNF213, ZNF214, ZNF227, ZNF229, ZNF24, ZNF250, ZNF254, ZNF26, ZNF260, ZNF268, ZNF286A, ZNF316, ZNF318, ZNF326, ZNF333, ZNF33A, ZNF33B, ZNF365, ZNF385C, ZNF397, ZNF407, ZNF418, ZNF420, ZNF43, ZNF431, ZNF440, ZNF441, ZNF443, ZNF445, ZNF462, ZNF492, ZNF493, ZNF502, ZNF506, ZNF512, ZNF519, ZNF521, ZNF559, ZNF562, ZNF567, ZNF573, ZNF578, ZNF579, ZNF585A, ZNF605, ZNF609, ZNF610, ZNF623, ZNF629, ZNF664, ZNF667, ZNF675, ZNF678, ZNF680, ZNF681, ZNF682, ZNF684, ZNF696, ZNF700, ZNF704, ZNF709, ZNF71, ZNF713, ZNF736, ZNF738, ZNF746, ZNF775, ZNF787, ZNF792, ZNF8, ZNF827, ZNF839, ZNF84, ZNF844, ZNF891, ZNF91, ZNF92, ZNRF1, ZRANB1, ZSCAN20, ZSCAN30, ZYG11B
